Paper: PMC9663660
Source: Rummagene, which extracts columns of genes from supplementary tables. Genes are given as human symbols even where the study used another organism, and not in the table's order.

Column: Data_Sheet_5.XLSX-HSSD_related_targets-Sheet_1_HSSD_related_targets
Caption: databases as the “intersected common targets of influenza.” Detailed target information is shown in **Supplementary Datasheet 5**  Click here for additional data file
Genes (1206): VIM FADS1 DRD2 AURKB ADH1C CA12 PAH ARF1 HK1 TK2 FLT1 RAC1 PPP2CB CNR2 F3 HIBCH NCF1 NAV2 GSTA1 OXER1 HPRT1 TRPM8 PIK3CA BAD P2RX3 RBP1 HDAC2 EIF4E NEFH LGALS3 ADH1B RXRB HRAS AK8 RPL19 HSPD1 C8G PRKAR2B CSNK2A1 GMDS LPCAT1 TRPA1 GABRA5 P4HA2 WNT5A COX6C TREM1 ALDH5A1 MAP2K1 RUVBL2 CHRM5 TAC4 AHSA1 ATP1A2 DHRS9 GABRA2 PCMT1 HTRA1 GJA1 HTR2C EGF HTR6 GSTP1 GATA3 RNASE8 PADI4 ADRA2C GSTA2 MMP7 ATG4B AFG3L2 EDN1 STAT1 CA9 CRH AGT G6PD DPH5 CTNNB1 MMP2 ANXA2 ATP5F1B ACP3 CYP19A1 RAB3A SCD5 CDKN1A TUFM PYGM EIF3F MTNR1A NHERF1 CASP3 COMT CHEK1 ESR2 ABCA2 SLC25A6 RELA NCBP2 COX6B1 RXRG ODC1 CHRNA4 ANK3 FMR1 ALOX15 SLC8A2 PNMT YARS2 ANXA4 RAB11A ITGB3 SHBG HSD11B1 FGF23 HSD17B10 CA14 SNAI1 COX6A2 ANXA5 APOE SMO KCNE2 NPPB DNAJA1 IL6ST ABCB4 CNR1 SLC25A4 RXRA GSK3B ADORA2A PDE4D MGLL GMPR RDH11 HTR1D MAPK3 TAS1R3 CASP6 GPRC5A S100B PRKAA2 ARL5A ADORA3 ALDH1B1 KIF1A CYP4F11 IL6 CYP1A1 MDM4 UBA2 PAFAH1B3 SETD7 LCT GABRB3 CACNG1 PRKCE NF2 CKM NR3C2 IMPDH2 CRHR1 TRAPPC3 DTYMK HDAC8 MMP9 SYK MAPK9 SOD1 GUK1 RDH13 CNTN2 ABCG2 HTR2A NOS2 STAT3 AK1 PPP5C MAP2 PLAU CHRM3 MCL1 PDE10A B4GALT1 TNF CCR7 RPL23 TCF3 HMOX1 GHRL AHR MAOB DTNBP1 COL1A1 ANXA1 ANPEP GABRE GPBAR1 ABAT AKR1C2 TNNI3 HSP90AA1 ACVR1 FOXO1 EEF2 S100A8 SOX9 CHRM2 IGFBP3 NRXN3 RHOA PIK3CG CCNA2 GNMT CDC20 KCNK10 ABCB1 PKIA SLC25A5 RAN AKT3 LRAT DCAF5 GSTO1 CYGB KMT2A HMGCR CASP7 CYP3A7 ME1 GPR55 MPO CSNK2B PRSS1 PNPLA2 AKR1C1 HSD17B6 COL1A2 GABRB1 RAG2 SNAI2 FGF10 SLPI CYP11B1 RPL23A KYAT1 RAC2 CA7 RARG AKR1C3 ZNF219 HCN2 FABP3 RLBP1 PHKG2 SNTG2 TH ATP2A1 KCNQ1 HTT CXCL11 IMPDH1 NFKB2 CCL2 SOAT1 CA2 RORA ACTB SLC2A1 SEC14L6 ACSL3 DKK3 ATIC RSL24D1 VDR GRIN2A LY96 TMLHE SIRT5 GSK3A LTK LTB4R2 DNAJA3 BBOX1 MEX3C ASPA TLR4 JUNB RNF207 COX7C ARL5B RNASE4 CYP27A1 NFKBIA RPL11 DRD5 KCND3 HTR3A GRIN2D EDA FKBP1A SRPK2 RTN2 HRH3 GAMT IRF3 ADRA1B GLTP PDE4B DGKA SUCNR1 ALDH1A3 FOSB PCNA CAMK2G GJA5 CAMK2A CDC42 PKP3 TNFAIP3 GABRQ NKX3-1 SNCA CHRNB2 FAS SLC8B1 SLC2A4 ERBB3 NOS3 AKT1 PVR ALOX5AP ASNS SELE RHEB GRIN3B UBA1 ABCB11 FNDC5 FOXA1 COL27A1 S100A9 IYD MAOA TLR7 TNNC1 GATM SOX15 BCL2L10 CASP8 AKR1B10 HTR2B PRKAG2 UBE2I RACK1 PRDM16 COX7B GRIN2B ADRB2 GC NPEPPS MADD HSD3B1 FURIN POLE AMY2B TIMP1 ACSL4 PLA2G2A ABCA10 CAV2 AK2 IL2 RAD51 SORCS3 CHRNA2 CPA1 COL3A1 FGFR2 ADCY2 ACACA PAX2 TNFRSF1A MET HTR1A PGLS DUOX2 HIF1A HINT1 GNAT1 UGT3A1 PPP3CA FKBP1B UCHL5 KANK2 NFKB1 RPL13A TNFRSF1B DDC NOS1AP APOB ECI2 SUCLA2 PAWR LEP FBP1 JUN ITGAL ABL2 E2F1 GUCA1A NME1 SQLE STK17B STK33 PPARG SAE1 SLC6A2 ESRRG GSTM1 ARF6 MMP1 EIF2S3 KCNA6 ALOX15B POR SOAT2 PTGIR GLB1 RB1 ALOX5 CA1 SUCLG2 MMP10 ITPKA ITGB2 PRLR WNT4 SDHB ELOVL3 RETSAT SLCO1B3 MTOR TDRD7 MAPK7 RAP2A CCND1 STX3 PSMD3 CDH1 CACNA1H RND3 NTMT1 RAB5A NFE2L2 VCAM1 NCOA1 PRKAB1 POLI INS NDRG2 DPP4 CALHM1 GRK2 RDH5 TAT PTGES FABP6 ABL1 CD300A ABCC1 GAPDHS IL1A TNK2 TRIM24 TBK1 RUNX1T1 RBP3 PTGER1 HSPB1 MT-CO2 CKB SERPINE1 SCN10A ANAPC2 CA4 KCNA5 PGRMC1 C3 DRD4 CASQ1 SP3 ADRB3 MAPK12 CHRM4 IL4 JAK1 OSBPL8 EGFR WDR77 KCNC1 LSM6 TEP1 RARB ALAD ABCC8 BAG1 NAPRT SRD5A1 ZP3 SCGB1A1 OXCT2 NFATC1 SOCS1 GSPT1 AQP8 PRKAB2 CCM2L HSD11B2 MAP4K4 CDC37 ADK ADRA2B FLOT1 NCF4 PLIN5 IRX5 NPPA SENP8 HDAC10 SULT2A1 ELOVL6 DCPS KLF7 SREBF1 CXCL8 ERBB2 HOXA10 GM2A CHRNB4 POLB ALDH3B1 SLC6A3 P3H3 ACSS2 CYP2B6 GRIN2C NAMPT WNT11 SLC17A7 VEGFA PIM2 AQP1 HCK P3H2 MECOM GABRB2 ATP5F1C PAXBP1 CKMT2 CCN1 PDE5A IVL RASSF1 DHRS3 SLC8A1 PPARGC1B NR3C1 COX5A TYR HBB IKBKB GABRG1 CYP3A4 PLOD1 LRRC4B CYP2R1 COX4I1 SPR P3H1 P2RX2 PRKCA SEC14L2 NLGN1 PRKN HSD17B1 CD34 GSR CHRNA7 CYP17A1 RGS4 ADH7 HOPX PRKCG OLR1 KCNH2 AR CAPN3 PRMT1 MTNR1B UCP2 PECAM1 SP1 PGR PINK1 KCNA4 PTGER3 DHFR NFIB PFKFB1 SCN5A JUND CYP11A1 AKT2 NOS1 YARS1 LARP4B POLK IL13 EPHA2 IL10 MGAM PRKAG1 THBD ANXA13 CHEK2 PTPN1 CCL24 RUNX2 ELOVL1 IGF2 ADH4 FADD RPL8 CYP1A2 NAE1 HRH1 RAG1 PKP2 PCSK6 CACNA1G ALDH1A2 LALBA IRF1 BDKRB2 NEUROD2 GSTM2 HRH4 SLC8A3 NR0B1 SAR1B CFTR OXSM ATP2B4 TDP1 CTSD PTPN12 CDK15 NQO2 SDHA F10 ALDH3A1 VLDLR NT5C2 ALK ACTA1 IDO1 CXCL10 CNST TP53 GNAT2 HDAC6 ARAF LTA TGM2 ZPR1 RAF1 RRM2 TSPO NR1H3 CD40LG FCER1G EGLN1 PRKAG3 COX5B SPP1 DAPK1 POLH ADRB1 RPL37 MYL2 TOP1 PIP4K2A HDAC9 GJD4 SLC13A1 GDF5 CBR1 DHRS4 IHH CCL3 CASP9 GNB5 EPHX2 CYP27B1 MTTP RPL10L SLC13A3 FEZF2 EEF1A1 SREBF2 SLC16A12 KL DAPK2 CRP FYN PPP3R1 NFX1 OPN3 STX1A HOXD1 RNASE2 GSS NRXN1 OXT LTA4H SLCO1B1 AMHR2 ADCY5 ASS1 RDH8 EIF6 CHRNA3 CYBA GLT6D1 RPL15 RCVRN CREB1 DAGLA POLE4 SF3B3 DAB2IP KCNMA1 ADAP1 PPP2CA ARX KCNIP2 ARL1 CYP1B1 CABP1 ACSL1 KCNK2 RRM1 GET3 CALM1 CCT3 PTK2B MT-CO1 CTRB1 CDKN1C TNNT2 CA3 ASPH CACNA1C CDK6 PLA2G1B PTGES2 SDHC MAPK14 FCER1A SPARC E2F2 RAPGEF2 GALK1 PPP1CC SEC14L3 MAP3K1 RPS6KA3 ABCC6 CYP2C8 ABCC4 KCNE1 CRHR2 CALCA TGM3 GPER1 ANXA3 UHRF1 ABCC9 MOS RYR2 HNF4G CHUK CPLX2 GABRA3 EPHB2 AFM YWHAG HSF1 LDLR RARRES1 HPS4 HTR1B ACVRL1 NKX2-1 OXCT1 EEF1E1 CALY DRD3 SERPINB7 CTDSP1 VCP HSP90B1 UCKL1 SEC14L4 PTGS1 SDHD PPT1 ABCG1 CYBB PRKAR1A CACNA1D YWHAE PLA2R1 BAK1 BAX ALDH2 NODAL DNMT3A CAMKK2 RAB7A TOP2A OXTR IFNG PLB1 ADA SIGMAR1 CD4 CAV1 F7 ACSS1 CD36 PRMT3 RPS6KB1 SUMO1 PTGER2 OPRK1 FOSL2 APOA2 ADRA1D PTEN NR1D1 TBC1D32 EIF2AK1 AGTR2 MUC5AC TOP2B OPRM1 KCNA7 BIRC5 SELP APOD DIO1 HPGD RET LPL APP LAMP2 PLA2G4A METRNL RDH12 MED1 KIF14 ALDH8A1 HNF4A PPP1CA INSR PLAT NR1H4 ADORA2B SULT2B1 IL1B BBC3 CD63 NR1I3 CLDN4 KCNE5 SUCLG1 PRKACA ELOVL4 ALDH1A1 MATN1 FASN GLI1 MAP4K2 TPM1 LHX6 SLC6A4 DPPA3 MAGI2 TRPM7 CYP2C9 RRM2B BMP5 HAS2 MIP MDM2 UCN2 CAV3 PYGL SLC9A1 PON1 APLN ELOVL7 PCOLCE TAL1 KIF2C PTPN2 MMP13 UCK2 SLC6A8 RDH14 CSNK1G2 SERPINH1 THRB F12 HSPE1 PSIP1 NUFIP2 ACHE CXCL2 ARF4 NME2 TTPA FECH SRD5A2 RNASE1 FOSL1 PLOD3 C1R SERPINE2 ADORA1 RPL3 PML GABRA6 PARP10 PLA2G7 GLS CEBPB CES1 SLC13A2 ENPP1 RGCC MMP3 MTAP PLA2G2D ABCF1 PIM1 SIAE CBFA2T3 CA6 GNAS POLA1 OPN4 HEG1 AHCYL1 CKMT1A CETP KANSL3 LSS AKR1D1 FASLG GABRD TKT KCNK4 MBD2 POLE2 FHIT ACY3 PRKAA1 IGF1R SHANK3 CHGA NEFL APAF1 CYP4F2 PTGFR ADH5 MT-CO3 KCNB2 CYCS SCD FEN1 HDAC7 POLE3 SC5D MAPK8 CYP11B2 PALM AVP EDN2 PNP PPARD BAP1 RPSA HDAC11 PRKCB GOT1 SIRT3 PTGS2 PFKFB4 DRD1 ACVR1B PPARA RALA PREPL MYOD1 S100G ABO KCND2 FOS AVPR1A BCL2 CD163 GFER HK2 PTGIS PPP2R1A JAK3 CACNA2D1 GABRP MAPK1 LARGE1 PAFAH2 ZNF536 AKR1B1 COMTD1 ATP1A3 VKORC1 AHCY PDGFA ARL3 P4HA1 GRIN1 OPRL1 ALB CALB1 GAPDH CEBPA TRDMT1 COX8A HSPA2 RAB8B SLC25A10 DHFR2 EGR1 LTB4R CHRM1 HDAC5 ICAM1 DCK HSPA1A JUP SLC35G1 ARRDC3 PIK3R5 FLNA ESRRA CRLF1 CACNA1A SNW1 PLA2G2E ITGAV NR1I2 ACY1 BCL2L2 TNFSF11 FGF1 NPPC RHO NPC1L1 HBA1 CLEC4E HNMT RAB9A BCL2L1 FGFR1 NCOA2 ESRRB HRH2 PAEP CAT MMP14 RPS6KA1 HDAC3 GNAI1 EDNRA RAB3B LCK FGF2 NR1H2 KDR HSPA1B LRRK2 TIMP2 TIGAR ADRA2A FGF4 DNMT3B TAS1R2 GPX7 CNTNAP4 PDE3A GRIN3A PLK1 MYC CCNB1 IRGC GABRA1 PTPN22 ELANE ABCC2 ADIPOQ CYP24A1 RPL7A FFAR1 GABRG3 DGKI GDPD5 CA5A CAMK2D PTGER4 GRK3 OPRD1 MAPK10 GRIA2 COX7A1 HSPA5 CKMT1B RYR3 PDGFB ADAM8 NOX5 LANCL2 ELK1 GABRA4 ALDH3B2 HDAC1 PAFAH1B2 RPL26L1 GLUD1 RARA TOP1MT HDAC4 GABRG2 NCF2 NOTCH1 BACE1 NQO1 ATP5F1A GFI1 ADRA1A PMP2 RASA1 CDK4 SPX MC4R DLG4 ABHD5 MIF REST NRXN2 RASGRF2 PAX7 ADCY1 CACNA1S XDH HSPA8 ESR1 GLYR1 CYP2C19 RIN1 UBIAD1 DNMT1 ABHD6 ABCA1 FADS2 LCN2 GLRA3 VKORC1L1 IGF1 CYP2E1 NUF2 AVPR2 PLCB1 TRPV1 CA13 ATP1A1 SLC3A2 CA5B APOH LTF PF4 RNASEH1

Column: Data_Sheet_5.XLSX-Influenza_related_targets-Sheet_2_Influenza_related_targets
Caption: databases as the “intersected common targets of influenza.” Detailed target information is shown in **Supplementary Datasheet 5**  Click here for additional data file
Genes (1975): ATF4 CCL22 MPP2 ARHGDIA THOC1 ALDH2 PROC TP53 ZNF12 RPL27A KLRC2 MAPK11 DDX39B CA1 CTHRC1 RPL30 IL2RG RPS14 STAT1 TARS1 SEMA6A TF SRPK1 DSC2 SFTPD ALDH9A1 CD44 IL12A IKBKB EIF2AK3 GATM ENTPD5 RPL12 MAPK8 FCER1G PHF3 SLC5A5 ZNF219 BSG NELFA HMGCR LOC102724023 RPL34 CTNNA1 GBP2 ORM1 RBM14 PDCD1 PRKAB1 MARCHF1 DLL1 TLR6 CHST6 POLR2H C4B ALG3 RPL11 NUP160 ZBP1 APOL3 GNAS ELAVL1 IL22 FCN2 EIF3A ABCA1 CCL26 AAAS UBL4A ARG1 KRT31 PIK3CD GBP1 PDGFRB PIK3CG DYNC1H1 CDK4 IL3 CREBBP NUP54 CCL4L1 F2R CDK10 NME6 DDX5 NTN1 ABCC4 RECK EIF2AK2 DES CD46 PUF60 EIF4A1 DUSP1 TERT TNFRSF6B HEATR6 ATXN10 CEACAM6 FCGR2A FUT2 PDPN PARP1 IFNL3 PAX5 IFIH1 GTPBP8 RRP1B CCHCR1 UBN1 PTGES SOBP HCK PON1 DYNC1LI1 FIG4 NPL NEU3 MAK16 EIF2S1 SAA4 NFAT5 SOCS4 FBXO17 NXT1 IDH1 TRIM22 MOAP1 SAFB LAD1 HNRNPF LYN CABIN1 KLHL20 ATP1B1 HNMT NF1 MIP NUP188 S1PR1 PRL CCPG1 DHCR7 ITGB7 RIPK3 ATXN3 RPS2 IL27 SPTAN1 PFN2 TMSB15B KIR2DS5 PIK3CB POLR2I CD274 PPAN RPS4Y1 LLGL2 TBX21 THBS1 UPF1 MLKL MYDGF DEFB1 EPHX2 TRADD UGT1A8 FBXO11 CD209 CBX6 ICAM1 IDH3B PLD2 EPX ITGB2 CHPT1 NCR2 IQCB1 GNB2 DNAJA1 TCF12 USF2 ITGA1 ABCB1 CTR9 CCND1 LRIT1 RELA ANXA2 C6orf47 LNPEP PF4 TOMM40 PGRMC1 UGT1A6 KIF18A LAMP3 HSPA8 NR4A3 BCL6B CEACAM1 LCMT2 CLEC4M CCR1 ARSF CUEDC2 RNASEL STING1 DOP1A RTF1 SRC DMD HNRNPL NUP133 PML MMP3 PPIA PLAT RPL39 HLA-A TNFAIP3 ZNF85 CDKN2A VCL PKD1 UPF3B XPO6 TAF6 ISG20 TRIT1 PTX3 UBA52 PMPCB IL17A MAP3K14 PRKAA1 IGFBP2 TUG1 MAPK3 CAPG RNPC3 ALOX15 SIRT1 EDF1 SLC20A1 ATP6V1C1 FBXL6 CPSF1 MYMX TGM2 VPS4B MARCHF8 ADORA2A APPBP2 VPS4A CASZ1 CD177 RPL3L KDM6A CCL4 NLRC5 TDRD7 SCO2 FMR1 IFNAR1 ZNF17 RBMS1 MIF MT-CO2 NFKB2 JAG1 OPA1 SGSM3 GLMN FADD PRKAA2 CD1A EWSR1 RRP7A CXCL10 HSPA4 CD38 ACTR1A CLEC5A CCNT1 UVRAG HERC5 SERPINH1 TJP1 CCR5 GPI LANCL2 TMPRSS11D RPL10 SLC25A6 ECH1 IGF1 UGT1A5 HNF1A PDP2 INSR NFKBIL1 ENAH PDLIM7 HLA-DRB1 TNNI3 IL9 UBAP2 PON2 ODC1 ERAP2 SGK3 CFAP97 HLA-DPB1 PTF1A ZC3H12A RPLP1 DNAJC3 SREBF2 FGFR1 IL22RA1 CNOT8 SLC3A2 APOL1 CFI MMP12 WAS PRKCD PBRM1 NUP153 CEACAM5 SGTA HSPD1 CTTN UBC PAGR1 RBM45 APP MSR1 LSAMP FDFT1 MPRIP VDAC1 PRKCI BSCL2 CHORDC1 LY6E MAPK1 IFI44 SPINT2 SLPI MAPKAPK2 EIF4B RANBP3 APLP2 RSAD2 XDH MLF2 UBE2V1 TMPRSS15 AHSA1 KEL RTL1 SF1 SYNCRIP CNTN1 SFTPA2 NAA15 CLEC10A PRPF18 ARHGAP21 PPP6C HNRNPA1 LGALS9 HADHA TMED5 DMRTA1 AKR1C4 TNFSF13 GSN IFIT5 LRRC41 PNO1 COMMD3 APRT KPNA7 POLR1C SF3B1 IL4R SCAPER CLUH ST3GAL3 FCN3 EIF4G2 LMAN2 AREG SCRIB ERVW-1 TRIM56 ATP2C1 CEL NOLC1 ZFP36L1 RABGAP1 ABCB6 CASP9 IFITM2 CXCL11 MRPL4 ACAA2 IER3 RPS9 RHBDD3 OGFR RUFY1 TSHB VCAM1 SOD2 WDTC1 CD19 MMP2 CAMP SCML2 TTC31 MATN1 PRDX2 PPP1CA STAT3 JTB SERPINB2 FMO5 NUP205 IFNL1 HMBS XBP1 DLAT IFNA2 GBP3 IFNB1 EIF2B2 RSRC2 CD9 TAF5L LUC7L2 P2RX2 RAB11A TMEM222 SDF2L1 NEDD4 ST3GAL4 CNOT4 RPS21 CD40LG SDHA CLDN2 SETD6 IRF7 BAG6 TNC CHUK DHRS2 KPNA3 LAMC2 GJA1 RSRC1 LGALS1 S100A8 ASL IL6R AGFG1 ZNF148 POLR2B LCAT KIR2DL5B ADAR IGFBP4 QTRT1 ST3GAL1 RNF19A VAT1 CCL3 IFNA13 TREML4 CTLA4 LOC102724197 CSNK2A2 RPLP2 PTPN22 ZFP69 CXCR1 DPF2 UGT1A10 COL18A1 DOT1L IFI35 BIRC3 MCOLN2 PHB1 ZFP36 STAT2 TARS3 SNW1 PTGS2 ESCO2 MPST RRP1 MAP2K6 CDC73 TREM1 CLEC4A SYP INTS6 GOLPH3 SEC16A CD3D KLRB1 MYO1G PLSCR1 HMGB1 SART1 DYNC1LI2 CX3CL1 F3 TMEM168 RPL9 DNAJB13 JAK3 ATG12 YWHAE MSH5 CLU RPL8 TNF LSM14A POMT1 TCTN1 IRF4 PRKRA CFDP1 ALYREF MX1 HAX1 NCBP1 MTERF3 RBM4 ICOS DEFA1 ZNF552 SOS1 PDE7A XIAP RPL39L ZNF365 RPL7A GSK3A NUP210 DNMT1 UGT1A7 PAK1 IFNA1 TMPRSS11E MAGEA3 DEFB103B SERPINF1 AICDA NUP214 DNAJC15 MORN2 SLC22A9 PAFAH1B1 KLRD1 INTS13 KHDRBS1 KPNA1 ADAMTS7 NUP43 ABCA3 MPO HPRT1 CFH TAP1 S100A6 SAXO6 PDIA3 WNT3A IL33 LRP1B NGF RPL10L COL1A1 SAG CD55 PKM ATP6AP1 PTPN11 HCRT HSD11B2 MCF2L CALR CLK1 SLC46A1 HMOX1 CISH DHRS4 DHX9 IFIT1 PCSK7 VCP SUMO1 BLTP3B GLUL APOA1 RACK1 BTK RAB5A GGTLC3 SH2D1A TRA2B SLC35A1 ACE CCND3 FLII ACE2 SLAMF6 HBG2 SPHK2 CPT1A MEFV STAT6 LRRFIP1 PYGO2 MAPK14 DDX17 NSMCE3 CALCR RPS15A MTA1 TNPO3 PPARA MFN2 MBD1 ACACA RPL5 SOD1 PLEKHJ1 CCT2 SLC22A2 IL6 LILRB1 CD4 SIVA1 IDO1 TPO NUMA1 POLD3 PPP1R10 KRT10 CPVL UBD UGT1A1 SIAH1 TSC2 CDKN2B HDAC1 SAMD9 AKT1 MAP2K7 AK3 FURIN GLRX SNAI1 SCGB3A1 CCDC85B G0S2 CASP8 P2RY2 FN1 GDNF ITGAM NEK2 SLC29A1 RHOA TRA OASL ANXA13 RPL23 IL1A ERBB2 BTLA FYB1 NOD2 ALOX5 RAB7A TSG101 TAP2 MTCH2 RPS23 IL36R ARCN1 GRN MUC5B EEF1D CCL2 RPL4 SIGLEC1 DDX3X CD14 COL26A1 SLC4A7 ECD FBXO28 TRIM34 BIN1 MT3 RTP4 PLOD2 GNE APOL6 TCF7 TMA16 MUC15 HIF1A TMPO ULK1 VPS39 CAT PRPF8 XAF1 CXCL8 SERPINB1 GYPA SMURF1 CASP10 FAU RPL19 PRMT1 EBI3 LEO1 PTGES3 MORC3 ISYNA1 SATB1 EGFR SETD7 PLK4 KL IL15 SERPINA3 TNFAIP6 PPBP ESR1 RECQL COPE IL18 GALNS IGF1R FLT3LG CDK2 RPS3A RPS19 PFKFB3 CDS1 LCT HMGCS1 UGT2B4 SUGP1 NUP62 TMPRSS13 TGM7 PTK2 BCAM SLC35F5 TLR4 HPX GALE MAP2K2 HDAC6 TFRC SIGLEC5 BCL2L1 SERTAD3 CYLD IL24 LZTR1 USP11 KAT2A PDCD10 TICAM1 P2RX4 DCTN1 RANGAP1 FCRL6 NUP88 ATF2 HP UCK2 CASP7 CCKAR SAMHD1 LEP LITAF CDC16 BDNF BCL2L11 CCL18 CCR7 PPARGC1B COL3A1 ABHD2 CLEC7A TSPOAP1 DGCR8 POLR2F CCK ARHGAP45 PCSK6 RPL36AL PABPC1 TUBB RPS27 ABO YWHAZ WARS1 POM121 WBP2 RBMS3 ATP6V0D1 HSP90B1 NMS CR1 CHP1 GZMA VPS28 ZEB1 CRK IL32 TP63 PPARG IL37 RPS26 HNRNPK CMPK1 ERCC1 RPS3 IFI6 NFE2L2 CSNK2A1 TRIM35 C6 CCL20 MYH9 CCL27 NUP58 NEK1 RPS6KA1 PTPRCAP AP2M1 KCTD17 ATG16L1 MAGI1 TRIM38 ELK1 C4A SARDH PER2 ERI1 CXCR3 DRC4 IL17C MED1 USP4 HTRA2 OAS2 ITGA3 RPL10A COL1A2 RUNX1T1 GLI1 CHRM2 KLK1 TIMP1 GTF2H4 JUNB ENDOG ATF3 CD163 CEP290 TCF4 AGA RPS29 XYLB TFAP2A POR TRAPPC6A PEX3 ST13 JAK1 NOS3 NR4A1 RPL32 CD86 NOP56 CLCN2 RBM42 RO60 TBK1 PEBP1 SCGB1A1 EIF4A2 TIA1 IL18R1 BST2 DDX41 U2AF2 DICER1 TRIM21 LARP1 LPO TRIM3 RPL15 SOCS1 ZNF91 SNF8 EPRS1 DHDDS IPO5 FERMT1 DOCK3 RPL22 IL7R TPI1 CXCR6 ACP3 GATA3 UQCRC1 NUP93 ST6GAL1 AP4E1 DARS1 RPS17 FCGR1A P2RX7 IL23A CYCS IL11 PALM2AKAP2 RPS4X BAK1 SERPINE1 NCR1 GEMIN4 CDK1 TNFRSF1A RAB39B TMBIM6 EPHA3 BRD4 NUP42 FIS1 TLR9 SUCLG2 CREM SAT1 PPAN-P2RY11 BAP1 OAS3 NUP98 CBS CSNK1G3 HSPB1 DISC1 NUP35 C4BPA CYBA APOBEC3G ACOT2 CHPF LTA CASP3 HLA-DRA C5 TRAF3 B2M RPL41 ANXA1 CCL3L1 DHFR SERPINB6 SPINT1 AQP4 PCBP1 RAB7B RPL26L1 TYR LIF CXCL9 SAMM50 GTF3C3 DDOST TCAF1 APC SEH1L ARF5 USP33 TMED7-TICAM2 BPIFA1 SUGT1 AIMP2 SART3 FSTL1 CAPN1 CLEC3B RIGI SARS2 KLF6 CTBP1 H1-2 TYMP CBX5 VASP POU1F1 SLC1A3 TLR1 RPS7 IL6ST RORA RPL37 KPNA2 RPS12 HDAC8 NUCLEOLIN PDE8A RPL21 SFTPA1 NHS PCNA IL17D NLRC4 ARAF MALT1 CEP78 PIK3CA BTBD8 LMNA PADI4 IK ZBTB35 MOV10 GRSF1 NOC3L KIR2DL5A MLH1 CTSW NUP107 CD48 C3 SLBP TNFSF4 TRIM28 PRPF19 DLG1 TRIM25 F2 SETDB1 ITK CLEC9A DEFB103A RIDA COL9A1 MAPK9 CUL4A ELANE WDR1 SPOCK2 XCL1 SPP1 CLCC1 LILRA4 IL10RB ADA TARS2 NEU2 ACTB AIM2 BEST1 WNK4 CD207 DNM3 LOC102723407 LGALS8 VEGFA CD2 PSMD4 DIABLO PEPD PSMD10 IL2 SRRM2 PPIE BACE2 SNRNP200 HSPA1A MYD88 CCL8 ZC2HC1A CFTR RELB CR2 SEC14L2 IFITM3 MAX POLR2D CACNA1C FOS ZDHHC22 POLD1 XRN1 SRSF3 MTF2 CSNK1A1 PLEC PES1 KPNA5 TIMM8A GTF2F1 RPS8 ZKSCAN1 TPPP MCU CFHR1 ATG7 POLR2G MLANA DNAJB1 POTEF AIFM1 ANP32A TNFSF13B STAG2 MFAP1 BPTF RPS28 GPX1 MAVS SGK1 ARFGAP2 SYT1 TNFRSF4 MCAM MUC1 ST14 IRF1 PDPK1 TRAM1 PPP1R12A BCAP31 C12orf76 CALCA GPS1 SMS PTGS1 CALD1 HSP90AB1 PIK3R2 COPA ATRX GSTT2 GAST KAT5 LDHB GGT1 HLA-C HEXB ZC3H11A SNX2 GSTK1 CSF2 IRF5 EIF5B ZMPSTE24 TUBA4A IQCK AURKB RAC1 TLR8 HTRA1 CD28 RPL13 SGPL1 CXCL2 TASOR E2F1 ZNF26 AHR NDFIP1 UBA7 OSM LAMP1 ITCH RPL38 BAMBI IFNGR1 NLRX1 TOP1 SARS1 PIK3C2A CARD14 GPT NUBP2 RAG1 RPL36 RPL24 IQGAP2 IRF9 IL10 WDR19 ELN RPS20 MMP13 AMY2A MRPL34 RNF128 GNAI2 HES1 IKBKG TNFSF10 CSRP1 TUBA1C EGFLAM DLG2 DHPS HCRTR2 BET1 PLXNB2 PNP CERT1 TNFRSF18 RPS27A LACTB POLR2E SRSF2 VIM PRSS8 C5AR1 PAM SCAMP3 SACS RUNX1 LYST NOS2 IFI27 HAMP GADD45A MAPT HLA-DMB NUP37 SLC5A1 DNALI1 CEBPB HRAS CYP8B1 HAUS1 EXOC5 SPAG9 UGT1A3 SPSB3 OCLN PLAAT4 P2RY1 BCL2L2 RPS6 FHL2 IL21 GOLGA3 PLA2G1B CHI3L1 WDR33 PARP9 ALK TMED7 PPP4C TST SOCS5 IL13 ERN1 LHB HSP90AA1 SLC27A5 BCAR3 RPL35A IL1R2 MBP DDX21 SERPINA1 PLS1 MAP1LC3A NACA FAS PACC1 KPNA6 INTS8 FRAT1 CALM3 LPXN EGR1 TRMT61B TNPO1 PKP2 GP2 ANXA4 LTF USP18 RPS27L MYC ZNF211 ELOA ALG12 TKT PIK3C2B DHX30 TTC17 KDM6B SPHK1 APCS RPL18A IL1RN TRB TNMD NEDD8 TMPRSS6 CD70 GIPC1 PRDM1 RTN3 PTBP1 TNFRSF10C MRPS6 RNASEH1 ZNF212 POLR2L FGF2 SLC9A6 NOX4 PRF1 MTSS2 HACD1 S100A11 LIPT1 CTSB CXCR2 LBP OAS1 VHLL UBA1 ZNF573 GOSR1 POLR2J IL12B ADM ZC3HAV1 SFPQ KRT5 UGT1A4 IFITM1 PRM3 TFF2 ITGA2 IPO8 STAU1 RPGR PARP10 ITGAE IVNS1ABP PGM3 MRPL49 TRIM14 DNM1 PTAFR EEF1A1 TDO2 MCL1 PPP6R2 CXCL5 CDKN1A GSK3B NXF1 NUP50 IL17F IL17RA SAA1 ST6GALNAC4 CASC3 NGFR CRLF3 TRA2A FZR1 EXOC3 PMS1 FRMD7 SLC7A11 GFAP NEU1 CD80 GSTA5 YTHDC1 TICAM2 RPS25 GOLGA8A GLA HERC6 ZNF264 RPL28 NRF1 SQSTM1 SH3GLB2 GLDC POLR2A MDM2 KLK11 KLK3 RHOBTB1 RPGRIP1L MAP3K5 ALB CD8A RPL35 SLC11A2 TGFB1 SETMAR BACE1 SON SERPING1 WDR47 CLTC AVP CIP2A IFI16 SMU1 CAV1 RBP4 MRPL44 GATAD2B GRAP2 CCL17 ZBTB25 ISG15 NFKBIB PTGDS PRDM2 CPSF3 RABAC1 ZNF44 IRAK3 CCL24 OMP DLST POLA1 RARA RAE1 HIPK2 PRPS1 IFIT2 RHOG MXD1 TECR PEX1 BAX TLR10 RAPGEF6 IGF2R GYPE ANP32B MPL RPLP0 TTR RUVBL2 NUP85 POLR2K RTRAF PCSK5 GH1 BCR MIS12 COQ10A TNFRSF1B FLVCR1 PKN2 KRT32 GPX2 RPS11 UBB ZNF180 RPS6KA3 CHD6 PWP1 RSRP1 TMPRSS11A TBC1D9B NUBPL DRG2 CBLIF SLC22A6 SFTPC RNASEK GAL3ST1 LIMA1 JUN CDC25B CD248 HMGCS2 MMP9 AAMP TPR CXCR4 ILF3 HSPB3 SOX4 SF3B4 SMURF2 COX6C PGD HGS GALNT3 DPEP1 NUDT11 EOGT CHD1 UBE2E2 MVP KLHDC10 AASS UGT1A9 KLK12 CSN1S1 GSTA2 RAF1 ATN1 NPY UBE2I GRP POLL PTEN RASSF7 CYBB RPL3 NPM1 WASHC2C MACF1 DEFB4A METTL18 CASP1 GORASP1 SMCHD1 PECAM1 RPL6 HLA-G TRAPPC8 EIF4G1 MBD4 DR1 FASLG BATF2 CTNNBL1 PLG DBR1 CSF3R CCL4L2 KIR2DL1 KIF20B ACTN4 IL22RA2 CAPNS1 PRKD3 GATD3 CLN3 CCNE1 CPSF4 KAT2B MUC5AC TXNRD1 CKAP2 RPS24 MT-CO1 IL4 CD27 EMC9 RPL22L1 BECN1 PRPF6 DDX18 GBE1 MBL2 TIMP2 IFI44L GALNT10 PIK3R1 ICAM3 STOML2 PABPN1 ZCCHC2 AGRN FPR2 GRIN1 RASSF1 PYCR2 MPPE1 TLR5 BID SFTPB LDLR RPS18 UBE2L3 TLR3 KIR2DL2 FBL PAK4 NUP155 PRUNE1 E2F6 CDK9 TMPRSS2 FAM3A NR1I2 LOC102724971 YBX3 RPL37A BRD2 EPCAM IKBKE TCF7L2 MIOS LRRC47 ZNF580 PPP1R9A KLHL9 IFNG SMTN FAH ARL6IP4 NLRP3 NRSN1 MBTPS1 DMBT1 PDSS2 EIF3G ZNF337 ANGPT1 CLCN7 CKAP4 HLA-DQB1 GINS4 SF3A2 ATP6V0E2 RPL23A HAVCR2 TLR7 RPL27 MRC1 TXLNA RPL29 TXN MTOR RRBP1 MR1 AP2A2 FBXW7 MAP4K4 GPX3 GBP7 RNASE1 MYL1 B3GAT1 IARS1 B3GNT3 HNRNPDL RPS10 SCNN1G RPS4Y2 MECOM RPS15 MMUT RPL7 EPHB2 OTUD4 HMMR IRAK4 TNFRSF9 CAP1 RRM1 CDC42 CD81 TRIM69 KNG1 RPS5 SELENBP1 SELL TNFRSF10B POM121C ROBO3 RAB2A UNC93B1 GAD1 CCL28 PRSS3 OTUB1 CD69 KIAA0753 SMAD3 FAN1 CES1 TIRAP SLC25A16 NR2F2 BIRC5 PYCARD PLAAT3 ITGB6 NCAPG2 RAN RANBP2 CTCF CD79A PA2G4 NR3C1 RPSA COPB2 CDKN1B BCL2 TNFSF9 IL7 CXCL14 CFP CUL3 KPNB1 CCL5 CRP BCL2L15 PRSS1 ACTR1B IL31RA HNRNPUL1 SPR RPL17 PRDX1 FLRT3 TRAF1 TH YBX1 SHCBP1 TRMT11 DHX58 BLTP2 KIR3DS1 RARB PTPA DAP BAD FKBP8 DNAJB4 HOOK1 GZMB IL2RA POLDIP2 TRIM41 ALDOA SHMT1 UGCG GABPA COPG1 NUCB1 CANX HNRNPU NKX2-1 ARIH1 ABL1 EEF1A2 SPINK6 ALG9 PSMA1 CCL7 THOC2 SDC1 RCHY1 RB1 NADK2 CPT2 IFNA6 KLK5 EHBP1 BAG1 IFNL2 CREB1 GDI1 PSMB8 HSPBAP1 SAFB2 IFNA17 TOR1B P2RX6 IFIT3 CD58 PITX1 TMPRSS4 PFN1 HNRNPA2B1 ZMYND10 TNKS2 TREX1 P2RX5 NDC1 PAF1 RPL26 TUFM PSMC6 KIF13A CLCN3 C1S PSMD2 NCOA2 MFN1 MYOM2 ESRP2 HSPA5 PEF1 ITGA5 CDSN TNFRSF8 NDUFS3 SDS COX4I1 CUTC HAUS3 RPS13 ANXA6 SKIC3 OCA2 HPD NFKBIA GATA2 IFNAR2 RPL14 SLC35D1 P2RX1 FSHB IRF3 CFLAR GBP5 ADD3 SCNN1A IL36G HOPX DDX60 HBA1 ABCC5 SOCS3 XCR1 STAT5B RSAD1 ACAT1 CALCOCO2 CEP57 SRL SLC27A4 ID2 HMGXB4 MOG REL RPL31 F2RL1 CCR6 SORBS1 GLB1 CLTA TADA3 TLR2 GAPDH GPX5 RAC2 CRKL SEA RTF2 IL2RB P2RX3 KCTD9 MON2 DCAF1 UTP11 SLC25A5 BNIP3 GSTO1 HSPA14 ASB1 CCL11 VKORC1 CAMK2B B4GALNT2 FLNB SEC62 RPL18 IRS1 SMAD5 PARP12 HARS1 ZNF608 ELP1 GTF2H3 TRAF6 ASZ1 NT5E PRNP RPL36A ENO1 SLC22A8 FKBP5 FOLH1 AQP3 RPS16 SCNN1B TMED2 ZNF562 UBE2L6 COG4 RNASE3 CXCL1 RPRD2 PRTN3 MX2 WNK1 CTNNB1 ENOSF1 DIO2 XPO1 RPE65 CD74 POLR2C IL5 P2RY11 BCL6 TSLP PRSS57 RPL13A LAG3 LBR SDCCAG8 CSTA GUF1 APOE CHD3 FAM53B KLRG1 GTF2F2 GCFC2 EIF4E IL1B CSF3 SKIC8 CEP350 CD244 THBD CLDN5 VTN NT5C2 NPPB CENPF FOXP3 NAGA CCR2 DDIT4 KPNA4 CXCR5 NFKB1 NDRG1 SRSF1 RNF43 HLA-B

Column: Data_Sheet_5.XLSX-common_targets-Sheet_3_intersected_common_targets_of_HSSD_influenza
Caption: databases as the “intersected common targets of influenza.” Detailed target information is shown in **Supplementary Datasheet 5**  Click here for additional data file
Genes (321): CXCL10 CXCL2 SUMO1 NOS2 TDRD7 CXCL8 RAG1 MTOR MPO CYBA CD4 HSP90AA1 AHR PIK3CG AVP ELK1 GSTO1 PML DNAJA1 IDO1 NFE2L2 RELA UBE2I HIF1A HDAC1 GSK3B RPL37 CREB1 CCND1 STAT1 GATA3 MAPK3 PTGS1 TLR4 PIK3CA RPL3 ERBB2 FMR1 RUNX1T1 ITGB2 BAX LANCL2 HBA1 MMP3 GJA1 ODC1 RPL23 PADI4 PCNA FADD EPHB2 MMP2 RASSF1 COX6C NCOA2 COL1A1 PNP BACE1 BAP1 CASP3 HNMT PRSS1 RARA MATN1 HRAS FAS TLR7 BCL2 CDKN1A P2RX3 INSR CACNA1C XDH THBD RAC2 SERPINE1 DHFR TH CXCL11 PON1 HMOX1 PPARA SLC3A2 MYC MUC5AC RPL15 TNFRSF1B RPL7A SETD7 FCER1G SCGB1A1 RNASE1 PRKAA1 RPSA RHOA GATM HSD11B2 GSTA2 CYBB KL CCL2 NKX2-1 ALK HSPD1 FOS LCT RPL23A NOS3 C3 ACTB HTRA1 RNASEH1 UBA1 IRF1 JUN SNW1 IKBKB RPL13A E2F1 DHRS4 ABCC4 APOE NFKBIA TNF ANXA2 ADA ICAM1 CD163 MMP13 MDM2 ADORA2A CDK4 PKP2 RARB PTGS2 IFNG IL1A RAC1 NR1I2 VCAM1 P2RX2 SOCS1 RPL11 YWHAE GNAS BCL2L1 IL4 PTGES PTEN CCL3 TGM2 ABCB1 CRP HSP90B1 PF4 PRKAB1 EGR1 EPHX2 ALOX5 UCK2 SREBF2 CASP9 SERPINH1 S100A8 CHRM2 RPL26L1 ABL1 HPRT1 EEF1A1 LDLR IL6ST PPP1CA IL6 CTNNB1 POR PARP10 TOP1 ESR1 RAB11A ABO EGFR MAPK9 HSPA5 HCK RAN GRIN1 TNFAIP3 SEC14L2 IRF3 VEGFA NT5C2 TUFM TNFRSF1A MIF MT-CO1 BCL2L2 BAD VKORC1 ACACA PGRMC1 HSPA8 PTPN22 JAK1 TNNI3 SLC25A6 RPS6KA1 COL3A1 RB1 NPPB ACP3 ANXA1 GSK3A HSPA1A AURKB CEBPB GLI1 TKT NFKB2 ALB SLPI CAV1 ANXA4 BAG1 SPP1 RPL10L DNMT1 CFTR TBK1 CA1 ANXA13 TIMP2 HDAC6 PECAM1 SUCLG2 TP53 LTF RPS6KA3 PPARGC1B PPARG VIM TIMP1 CHUK CAT FGF2 PRKAA2 MAPK14 RRM1 CES1 BAK1 MT-CO2 SLC25A5 PRMT1 MCL1 PLA2G1B IL10 MAPK1 PLAT SDHA CYCS RAB7A RPL19 CASP7 HDAC8 ARAF ABCA1 FGFR1 APP CSNK2A1 ALOX15 HOPX CD40LG NR3C1 SPR SNAI1 RUVBL2 EIF4E JAK3 COL1A2 COX4I1 MIP STAT3 IGF1 F3 HMGCR PCSK6 IL13 IL1B CALCA IL2 TREM1 RAB5A LTA CCL24 LEP CCR7 GLB1 ALDH2 AKT1 MMP9 NFKB1 SOD1 MED1 FASLG ZNF219 GAPDH RAF1 CDC42 VCP RPL8 IGF1R RORA JUNB TYR HSPB1 FURIN MAP4K4 AHSA1 CASP8 MAPK8 BIRC5 ELANE

Column: Data_Sheet_5.XLSX-common_targets_of_influenza-Sheet_4_intersected_common_targets_of_influenza
Caption: databases as the “intersected common targets of influenza.” Detailed target information is shown in **Supplementary Datasheet 5**  Click here for additional data file
Genes (52): IRF3 IL1B HMGB1 TGFB1 IFIT2 IL17A RELA EIF2AK2 SERPINE1 ICAM1 TP53 CASP3 EGFR SOD1 IL13 TLR4 ISG15 IL18 PTGS2 CASP1 HSPA4 CXCL8 IFITM3 IRF7 NLRP3 MX1 HLA-B IL2 TMPRSS11D TRIM22 CCL5 CXCL10 FN1 NFE2L2 CCL2 PKM LAMP3 NOS2 MX2 RSAD2 IFNG MAPK8 FPR2 IFIH1 CCND3 IL6 TNFSF10 TNF RIGI TMPRSS2 IL10 STAT1
